Paper: PMC11218415
Gene lists read by software from the paper's tables and supplementary files (Rummagene). Names were converted to human gene symbols, whatever the organism studied; row order is not kept.

Column: 40478_2024_1803_MOESM2_ESM.xlsx-S4_Exc5_Marker_Genes-Table_S4_Marker_genes_for_Exc5_cluster_compared_to_other_excitatory_neuron_clusters
Genes (749): ABCB1, ABI1, ABLIM1, ABTB2, ACVR1, ACVR1C, ADAM9, ADAMTS16, ADAMTS19, ADAMTSL1, ADCY2, ADCY8, ADD2, ADGRL2, ADGRL3, ADGRL4, ADGRV1, AFF1, AFF2, AGPAT4, AHI1, AKAP5, AKAP6, ALDH1A1, ALS2, AMPH, ANKRD18A, ANKRD18B, ANKRD28, ANKRD30BL, ANKRD33B, ANKRD62, ANO3, ANTXR2, ARFGEF3, ARHGAP12, ARHGAP18, ARHGAP22, ARHGAP29, ARHGAP6, ARHGEF28, ARL15, ARL4A, ARMC9, ARNT2, ARPP21, ARSJ, ART3, ASB3, ASTN2, ATF2, ATF7IP2, ATP11A, ATP11B, ATP1A3, ATP2B1, ATP2B4, ATP8B1, ATP9B, BASP1, BAZ2B, BCAR3, BCL11B, BCL2, BDNF, BICC1, BICD1, BMPER, BRINP1, BRINP3, BTBD8, BTBD9, BTRC, C8orf34, CACHD1, CACNA1A, CACNA1E, CACNA2D1, CACNB4, CADPS, CADPS2, CALCRL, CALD1, CALN1, CAMK2D, CAMK2G, CAMK2N1, CAMK4, CAMKK1, CARMIL1, CBLN2, CCBE1, CCDC144A, CCDC39, CCDC85A, CCDC88C, CCNH, CDH10, CDH12, CDH13, CDH18, CDH2, CDH20, CDH22, CDH6, CDH8, CDH9, CDHR3, CDK14, CDK19, CDK6, CEMIP2, CEP126, CERS6, CFAP221, CFAP299, CFLAR, CHGA, CHRM2, CHRM3, CLASP1, CLEC2L, CLMP, CLSTN2, CMYA5, CNIH3, CNTN4, CNTN5, CNTN6, CNTNAP2, CNTNAP3, CNTNAP3B, CNTNAP4, CNTNAP5, COBL, COBLL1, COL11A1, COL12A1, COL14A1, COL19A1, COL21A1, COL27A1, COL5A2, COL6A1, COX7A2L, CPNE4, CPNE8, CPSF6, CRACD, CRACDL, CRIM1, CRYM, CSGALNACT1, CSMD1, CTDSPL, CTNNAL1, CTNND1, CUX2, CXXC4, DAB1, DACH1, DCC, DCLK1, DENND2A, DENND2B, DGKB, DGKG, DGKH, DIAPH2, DLC1, DLGAP1, DNAH14, DNAJB1, DNAJC1, DNER, DNHD1, DOCK10, DOK5, DPP10, DPP6, DPY19L1, DPY19L3, DTNA, DTNB, DYNC1I1, DYSF, ECE2, ECHDC2, EDIL3, EEPD1, ELAVL2, ELAVL4, ELF2, ELL2, EMB, EML1, EML5, EML6, ENC1, ENSA, ENTREP2, EPB41L2, EPB41L3, EPHA3, EPHA5, EPHA6, EPHB1, EPS15, ERC1, ERCC6L2, ESRRG, ETV1, ETV5, EXOC6B, FAM13A, FAM13C, FAM163A, FANCL, FARP1, FARS2, FBXL2, FBXO32, FCHSD2, FER, FHIP1A, FHIT, FIGN, FKBP5, FLRT2, FLRT3, FMN1, FNBP1L, FNDC3A, FNDC3B, FOCAD, FOXP1, FOXP2, FRAS1, FRMD3, FRMD5, FSHR, FSIP1, FSTL5, GAB2, GABRA1, GABRA2, GABRA3, GABRG1, GABRG3, GAK, GALNT13, GALNT18, GALNT7, GALNTL6, GAP43, GAREM1, GARNL3, GFOD1, GHR, GLIS3, GLRA3, GNAL, GNG2, GOLGA8B, GPC5, GPC6, GPR158, GPRIN3, GRB14, GREB1L, GRIA2, GRIA4, GRID2, GRIK3, GRIN3A, GRIP1, GRM1, GRM3, GRM7, GRM8, GSE1, GUCY1A2, HCN1, HECW1, HHAT, HIVEP1, HNRNPU, HOPX, HPCAL1, HS3ST2, HS3ST4, HS3ST5, HS6ST3, HSPD1, HSPH1, HTR2A, HTR2C, HYDIN, IL12RB2, IL1RAPL1, IL1RAPL2, INPP4B, INPP5A, INSYN2B, IPCEF1, IPO5, IRAG2, ITGA9, ITGAV, ITPK1, ITPR1, ITPR2, ITPRID2, JCAD, KAZN, KCNB2, KCND2, KCNH5, KCNH7, KCNIP2, KCNIP4, KCNK1, KCNK10, KCNK2, KCNMB2, KCNN3, KCNQ3, KCNQ5, KCTD1, KCTD16, KCTD8, KHDRBS2, KHDRBS3, KIAA0319, KIAA0825, KIAA1217, KIAA1958, KIAA2012, KIF13A, KIF16B, KIF26B, KIRREL3, KITLG, KLF7, KLHL32, KLHL4, L3MBTL4, LAMA2, LAMA4, LAMB1, LAMP5, LARGE1, LHFPL3, LHFPL6, LIN7A, LINGO2, LMO3, LMO4, LNX1, LONRF2, LONRF3, LRATD1, LRMDA, LRP1B, LRRC4C, LRRC8B, LRRK1, LRRN3, LRRTM4, LSAMP, LUZP2, LYST, MACROD2, MAGI2, MAML2, MAML3, MAN1A1, MAN1C1, MAN2A1, MAP1B, MAP3K5, MAP7, MAPK10, MAPK4, MAPK6, MAPK8, MARK1, MAST4, MBNL1, MBOAT2, MBP, MBTPS1, MCTP1, MDGA2, MEF2C, MEGF9, MEIS2, MET, MGAT4C, MGLL, MIA3, MICAL3, MIS18BP1, MLLT3, MMD2, MN1, MOB3B, MOXD1, MPPED2, MRAP2, MTSS1, MTUS2, MYO16, MYO1B, MYO9B, MYOM2, MYRIP, NAALAD2, NAPEPLD, NCALD, NCK2, NDRG4, NDST3, NEBL, NECTIN3, NEFM, NELL1, NETO1, NFAT5, NFIB, NGEF, NHSL2, NIPAL2, NKAIN2, NKAIN3, NLGN1, NLK, NMNAT3, NNMT, NOVA1, NPAS3, NPTX2, NR3C2, NRCAM, NREP, NRG1, NRSN1, NRXN1, NRXN3, NTN4, NTNG1, NTRK3, NUAK1, NYAP2, OCA2, OLFM2, OLFM3, OPCML, OPRM1, OSBPL10, OSBPL3, OTOGL, OXR1, P2RX7, PAG1, PAK5, PALM2AKAP2, PAM, PAPSS2, PARM1, PARP8, PCBP3, PCDH11X, PCDH7, PCDH8, PCDH9, PCLO, PCNT, PCSK5, PDE10A, PDE1C, PDE3B, PDE4B, PDE7B, PDE8B, PDGFC, PDGFD, PDK3, PDZD2, PDZRN4, PEAK1, PEX5L, PHACTR2, PHLDB2, PHLPP1, PHYHIPL, PID1, PIK3R1, PIP5K1B, PKIG, PLA2R1, PLCB4, PLCH1, PLCXD3, PLD5, PLEKHA2, PLP1, POU6F2, PPARGC1A, PPFIA2, PPP4R4, PRAG1, PRDM8, PRELID2, PRKACB, PRKCA, PRR16, PRUNE2, PRXL2A, PSD3, PTCHD1, PTCHD4, PTH2R, PTK2, PTK2B, PTPRB, PTPRD, PTPRE, PTPRG, PTPRK, PTPRO, PTPRR, PTPRS, PTPRT, QKI, RAB27B, RAB3C, RALYL, RAP1GAP2, RAP1GDS1, RAPGEF5, RAPH1, RARB, RASA3, RASGRF2, RASGRP1, RBMS1, RCAN2, RERG, RETREG1, RFTN1, RFX2, RGS12, RGS4, RGS6, RHOBTB1, RHOBTB3, RIF1, RIMBP2, RIMS1, RIPOR2, RIT2, RMDN2, RNF115, ROBO1, ROBO2, RORA, RORB, RPH3A, RPS6KA2, RTN1, RUNX1T1, RXFP1, RYR2, RYR3, SAMD5, SCAPER, SCD5, SCN9A, SDK1, SEC24D, SEL1L3, SEMA3A, SEMA3C, SEMA3E, SEMA5B, SEMA6A, SEMA6D, SERPINE2, SESN1, SETBP1, SEZ6L, SEZ6L2, SFMBT2, SGCD, SGCZ, SGK3, SH3BGRL, SH3RF2, SHISA9, SIPA1L1, SLC12A8, SLC24A2, SLC24A4, SLC25A21, SLC2A12, SLC35F1, SLC36A1, SLC37A1, SLC39A11, SLC44A1, SLC44A5, SLC7A14, SLC8A3, SLF1, SLIT1, SLIT2, SLIT3, SLITRK5, SMAD3, SMAP1, SMYD2, SNED1, SNRPN, SNTB2, SNTG1, SNTG2, SORBS1, SORBS2, SORCS3, SORT1, SOX5, SPAG16, SPARCL1, SPATA6L, SPECC1, SPHKAP, SPOCK1, SSTR2, ST3GAL1, ST3GAL6, ST6GAL1, ST6GAL2, ST8SIA3, STARD13, STEAP2, STK39, STMN1, STMN2, STX1A, STXBP6, SUSD1, SUSD4, SVIL, SVOP, SYN2, SYN3, SYNDIG1, SYNJ2, SYNPO2, SYNPR, SYP, SYT1, SYT4, TACR3, TANC2, TBC1D1, TCERG1L, TCF12, TENM1, TENM2, TENM3, TENM4, TESPA1, TGFBR3, THEMIS, THRB, THSD7A, TLCD4, TLE4, TLL1, TLN2, TMEFF2, TMEM108, TMEM117, TMEM132B, TMEM132C, TMEM150C, TMEM163, TMEM178B, TMEM196, TMOD1, TMTC1, TMTC2, TNIK, TOX, TPD52L1, TRERF1, TRHDE, TRIM2, TRMT9B, TRPM3, TSHZ2, TSHZ3, TTC28, TTC39C, TTC6, TTN, TUBA1B, TUT7, TYW1, TYW1B, UBASH3B, UNC13B, UNC13C, UNC5D, UPP2, USP25, USP43, UST, UTRN, VAMP2, VGLL4, VPS41, VRK2, VWC2, VWC2L, WLS, WNK2, WNT3, WWOX, XPR1, ZBTB20, ZDHHC14, ZEB1, ZEB2, ZFHX4, ZFPM2, ZFR, ZMAT4, ZNF385B, ZNF385D, ZNF516, ZNF609, ZNF704, ZNF804A, ZNF804B, ZNF831, ZNRF3

Column: 40478_2024_1803_MOESM2_ESM.xlsx-S7_cCRE_Summary-Unnamed_2
Genes (244): ABCF1, ACADVL, ACTR1A, ADAM15, ADCY7, AGPAT1, ANK2, AP3D1, ARHGAP30, ARID2, ARIH2, ARL6IP1, ARL6IP4, ARMH3, ASAP1, ASH1L, ATP11B, ATP6V0A1, ATXN2L, ATXN7L3, B3GAT1, BACC1, BCL7C, BECN1, BIN3, BRCA1, BRD2, CCDC90B, CCP110, CDK18, CDKL3, CERS6, CHRNB2, CNOT7, CNTNAP1, COQ7, CREG2, CSNK1G2, CTBP1, CTDNEP1, CTSB, CUEDC2, CYTH1, DCAF16, DDX46, DENR, DLG4, DLST, DOT1L, DPM3, DUSP3, DYRK1A, EFNB3, EGR3, EIF4A1, EIF4G2, EIF5A, ELK4, ELOVL7, ELP5, ERCC8, EZH1, FAM171A1, FAM171A2, FAM184B, FAM219A, FBRS, FBXL15, FBXL19, FBXO34, FGF11, FMNL1, FUS, FXR2, FYN, GABARAP, GAK, GBF1, GDE1, GLB1L2, GMFB, GNG7, GOLGA3, GPRIN3, GPS2, GPSM3, GRK5, GRN, HDAC5, HLA-A, HS6ST3, HYCC1, IGSF9B, IL6R, INPP5F, IP6K2, ITGA2B, KAT2A, KAT8, KCNH4, KCNIP2, KLF16, KRTCAP2, LSM12, MAEA, MAL, MAP3K14, MAPK1IP1L, MAPT, MCCC1, MCMBP, ME2, MED12L, MEX3C, MGAT5, MKNK2, MLX, MOB3A, MPDU1, MPP2, MRPS18B, NAA38, NAGLU, NCAPD3, NDUFAF2, NDUFAF3, NEURL4, NFATC2IP, NLGN2, NOLC1, NUCKS1, NUP54, OAZ1, OGFRL1, OPCML, P2RY12, PARP14, PCBD2, PDE4D, PEBP4, PFDN2, PHKG2, PHYHIP, PIGP, PITPNM2, PLEKHJ1, POLR2A, PPM1L, PPP1R10, PPP3CC, PPT2, PRKAR2A, PRR3, PRRT1, PSD, PSEN2, PSMB9, QDPR, QRICH1, RAB5C, RAB7B, RABEP2, RABGEF1, RAP2A, RETREG3, REXO1, RNASEK, RNF212, RNF40, RNF5, RPL27, RPP38, RPRML, RUNDC3A, SAT2, SBDS, SBNO1, SCAMP3, SCAMP4, SEC23IP, SENP3, SETD1A, SF3A2, SGTA, SH2B1, SH3GL2, SH3RF1, SHISA5, SIPA1L2, SLC25A39, SLC39A3, SLC50A1, SLC68A1, SMIM15, SPNS1, SPTSSB, SRCAP, STAT3, STAT5B, STX1B, SUFU, SYT4, TAP2, TBC1D5, THOP1, TIAL1, TIMM13, TIMP2, TMA7, TMC8, TMED10, TMEM256, TMEM271, TMUB2, TNFRSF10B, TNFSF12, TNFSF13, TP53, TRAF3IP2, TRAPPC1, TRIM46, TRIM8, TTC3, TUBG1, TUFM, TXNDC15, TYW1, UBE2B, UBE2Q1, UBTF, USP36, VKORC1, VPS13C, VPS25, VPS26B, WBP1L, WNT9B, XTBD1, ZBTB4, ZBTB7B, ZCWPW2, ZNF747, ZNF768, ZSWIM6

Column: 40478_2024_1803_MOESM2_ESM.xlsx-S8_TFBS_Motif_Enrichment-Unnamed_3
Genes (104): ADCY7, AGPAT1, AP3D1, ARL6IP1, ARL6IP4, ARMH3, ASAP1, ASH1L, ATXN2L, ATXN7L3, BECN1, BIN3, BRD2, CERS6, CHRNB2, CNTNAP1, COQ7, CREG2, CSNK1G2, CTBP1, CTDNEP1, CTSB, CUEDC2, DCAF16, DENR, DOT1L, DUSP3, DYRK1A, EFNB3, EGR3, EIF4A1, EIF5A, ELK4, ERCC8, FAM171A2, FAM219A, FBXL15, FBXL19, FBXO34, FGF11, FMNL1, FUS, FXR2, FYN, GABARAP, GBF1, GDE1, GLB1L2, GMFB, GNG7, GOLGA3, GPS2, GRN, HDAC5, HYCC1, INPP5F, ITGA2B, KAT2A, KAT8, KCNH4, KCNIP2, KLF16, KRTCAP2, LSM12, MAEA, MAL, MAP3K14, MAPK1IP1L, MAPT, MCCC1, ME2, MED12L, MEX3C, MGAT5, MKNK2, MLX, MOB3A, MPDU1, MPP2, MRPS18B, NAA38, NOLC1, OAZ1, RNASEK, RUNDC3A, SCAMP4, SH3RF1, SMIM15, STX1B, TIMP2, TP53, TTC3, TUBG1, TUFM, VKORC1, VPS26B, WBP1L, WNT9B, ZBTB4, ZBTB7B, ZCWPW2, ZNF747, ZNF768, ZSWIM6

Column: 40478_2024_1803_MOESM2_ESM.xlsx-S9_All_Sequence_Variants-Unnamed_12
Genes (553): AFP, AHR, AIRE, ALX1, ALX3, ALX4, AR, ARHGEF12, ARID5B, ARNT, ARX, ASCL2, ATF1, ATF2, ATF3, ATF4, ATF6, ATOH1, BACH1, BACH2, BARHL1, BARHL2, BATF, BATF3, BBX, BCL11A, BCL3, BCL6B, BCLAF1, BHLHE23, BHLHE40, BHLHE41, BMAL1, BPTF, BRCA1, CCNT2, CDX2, CEBPA, CEBPB, CEBPD, CEBPE, CEBPG, CENPB, CHD2, CLOCK, CPEB1, CREB1, CREB3, CREB3L1, CREB3L2, CREB5, CRX, CTCF, CTCFL, CUX1, DBP, DBX2, DMBX1, DMRT1, DMRT2, DMRT3, DMRTA2, DMRTC2, DPRX, DRGX, DUX4, E2F1, E2F2, E2F3, E2F4, E2F6, E2F7, E2F8, E4F1, EBF1, EGR1, EGR2, EGR3, EGR4, EHF, ELF1, ELF2, ELF3, ELF4, ELF5, ELK1, ELK3, ELK4, EMX1, EMX2, EN1, EOMES, EP300, ERF, ERG, ESR1, ESR2, ESRRA, ESRRB, ESRRG, ETS1, ETS2, ETV1, ETV2, ETV3, ETV4, ETV5, ETV6, ETV7, EVX2, FEV, FIGLA, FLI1, FOS, FOSL1, FOXA1, FOXA2, FOXB1, FOXC1, FOXC2, FOXD1, FOXD2, FOXD3, FOXF1, FOXG1, FOXI1, FOXJ1, FOXJ2, FOXJ3, FOXK1, FOXL1, FOXN1, FOXO1, FOXO3, FOXO4, FOXO6, FOXP1, FOXP3, FOXQ1, GABPA, GATA1, GATA2, GATA3, GATA4, GATA5, GATA6, GCM1, GCM2, GFI1B, GLI1, GLI2, GLIS1, GLIS2, GLIS3, GMEB1, GMEB2, GRHL1, GSC, GTF2I, GTF3C2, GUCY2D, GZF1, HAND1, HBP1, HDAC2, HDX, HERPUD1, HES1, HES5, HES7, HESX1, HEY1, HEY2, HIC1, HIF1A, HINFP, HLF, HLX, HMBOX1, HMGA1, HMGN3, HMX1, HMX2, HMX3, HNF1A, HNF1B, HNF4A, HNF4G, HOMEZ, HOXA10, HOXA11, HOXA13, HOXA4, HOXA5, HOXA7, HOXA9, HOXB13, HOXB8, HOXB9, HOXC10, HOXC11, HOXC12, HOXC13, HOXD1, HOXD10, HOXD11, HOXD12, HOXD13, HOXD8, HOXD9, HSF1, HSF2, HSF4, ID4, IKZF1, IKZF2, IKZF3, INSM1, IRF1, IRF2, IRF3, IRF4, IRF5, IRF6, IRF7, IRF8, IRF9, IRX2, IRX3, IRX4, IRX5, IRX6, ISL2, ISX, ITGB2, JDP2, JUN, JUND, KLF12, KLF13, KLF14, KLF16, KLF4, KLF7, LEF1, LHX1, LHX2, LHX3, LHX5, LHX6, LHX8, LHX9, LMO2, MAF, MAFB, MAFF, MAFG, MAFK, MAX, MAZ, MEF2A, MEF2B, MEF2C, MEF2D, MEIS1, MEIS2, MEIS3, MEOX2, MESP1, MGA, MLX, MLXIPL, MSC, MSX1, MSX2, MTF1, MXI1, MYB, MYBL1, MYBL2, MYC, MYCN, MYEF2, MYF6, MYOD1, MYOG, MZF1, NANOG, NEUROD2, NEUROG2, NFAT5, NFATC1, NFATC2, NFE2, NFE2L2, NFIA, NFIB, NFIC, NFIX, NFKB1, NFKB2, NHLH1, NKX1-1, NKX2-1, NKX2-2, NKX2-3, NKX2-4, NKX2-5, NKX2-6, NKX2-8, NKX3-1, NKX3-2, NKX6-1, NKX6-2, NOBOX, NR1H4, NR2C2, NR2E1, NR2E3, NR2F1, NR2F2, NR2F6, NR3C1, NR3C2, NR4A2, NR5A1, NR5A2, NR6A1, NRF1, OLIG3, ONECUT1, ONECUT2, OTX1, OTX2, PATZ1, PAX1, PAX2, PAX3, PAX4, PAX5, PAX6, PAX7, PAX8, PAX9, PBX1, PBX3, PDX1, PGR, PHOX2A, PHOX2B, PITX1, PITX2, PITX3, PKNOX1, PKNOX2, PLAG1, PLAGL1, POLR3A, POU1F1, POU2F1, POU2F2, POU2F3, POU3F1, POU3F2, POU3F3, POU3F4, POU4F1, POU4F2, POU4F3, POU5F1, POU5F1B, POU6F1, POU6F2, PPARA, PPARG, PPARGC1A, PRDM1, PRDM4, PROP1, PROX1, PRRX1, PTEN, PTF1A, RAD21, RARA, RARB, RARG, RBPJ, REL, RELA, REST, RFX1, RFX2, RFX3, RFX4, RFX5, RFX7, RHOXF1, RORA, RREB1, RUNX1, RUNX2, RUNX3, RXRA, RXRB, RXRG, SCRT1, SCRT2, SETDB1, SIN3A, SIRT6, SIX1, SIX2, SIX3, SIX4, SIX5, SIX6, SMAD3, SMAD4, SMARCB1, SMC3, SOX1, SOX10, SOX11, SOX12, SOX13, SOX14, SOX15, SOX17, SOX18, SOX2, SOX21, SOX3, SOX4, SOX5, SOX7, SOX8, SOX9, SP1, SP100, SP2, SP3, SP4, SP8, SPDEF, SPI1, SPIB, SPIC, SPZ1, SREBF1, SREBF2, SRF, SRY, STAT1, STAT3, STAT5A, TAF1, TAL1, TBP, TBR1, TBX1, TBX15, TBX19, TBX2, TBX20, TBX21, TBX4, TBX5, TBXT, TCF12, TCF21, TCF3, TCF4, TCF7, TCF7L1, TCF7L2, TEAD1, TEAD3, TEAD4, TEF, TFAP2A, TFAP2B, TFAP2C, TFAP2E, TFAP4, TFCP2, TFCP2L1, TFE3, TFEB, TFEC, TGIF1, TGIF2, TGIF2LX, THAP1, THRA, THRB, TLX2, TOPORS, TP53, TP63, TP73, TRIM28, TRIM63, UNCX, USF1, USF2, VDR, VENTX, VSX2, XBP1, YY1, YY2, ZBED1, ZBTB14, ZBTB16, ZBTB18, ZBTB3, ZBTB33, ZBTB49, ZBTB6, ZBTB7A, ZBTB7B, ZBTB7C, ZEB1, ZFX, ZIC1, ZIC2, ZIC3, ZIC4, ZKSCAN3, ZNF143, ZNF219, ZNF232, ZNF263, ZNF281, ZNF282, ZNF35, ZNF350, ZNF384, ZNF410, ZNF423, ZNF524, ZNF589, ZNF628, ZNF652, ZNF691, ZNF713, ZNF740, ZNF75A, ZNF784, ZSCAN16, ZSCAN26, ZSCAN4

Column: 40478_2024_1803_MOESM2_ESM.xlsx-S9_All_Sequence_Variants-Unnamed_28
Genes (39): AGPAT1, AP3D1, ARL6IP1, ATXN2L, ATXN7L3, BECN1, BRD2, CSNK1G2, CTBP1, CTDNEP1, DCAF16, DOT1L, DUSP3, EFNB3, EIF4A1, EIF5A, ERCC8, FUS, FXR2, GABARAP, GAK, GBF1, INPP5F, KAT2A, KAT8, KRTCAP2, MAP3K14, MAPT, MPDU1, MPP2, NLGN2, NOLC1, NUP54, POLR2A, STX1B, TUBG1, VPS26B, ZNF768, ZSWIM6

Column: 40478_2024_1803_MOESM2_ESM.xlsx-S10_Enriched_TFs_Seq_Variants-Unnamed_2
Genes (42): BHLHE40, CREB1, EGR1, EGR3, ELF1, ELF2, ELK3, ELK4, ESRRA, ETV1, ETV5, FLI1, FOXG1, HEY1, HSF1, IRF3, KLF16, MAX, MAZ, NFKB1, NR2C2, NR2F6, NR4A2, POU2F1, PRDM4, RREB1, RXRA, RXRB, SP1, SP2, SP3, SPI1, SRF, STAT1, STAT3, TCF7L2, YY1, ZBTB6, ZBTB7A, ZNF143, ZNF410, ZNF652

Column: 40478_2024_1803_MOESM2_ESM.xlsx-S10_Enriched_TFs_Seq_Variants-Unnamed_3
Genes (16): AGPAT1, BRD2, CSNK1G2, DCAF16, DUSP3, EFNB3, EIF4A1, FUS, KAT2A, KRTCAP2, MAP3K14, MAPT, MPDU1, MPP2, VPS26B, ZSWIM6

Column: 40478_2024_1803_MOESM2_ESM.xlsx-S10_Enriched_TFs_Seq_Variants-Unnamed_4
Genes (10): ATXN7L3, CTBP1, EFNB3, EIF4A1, FXR2, GABARAP, KAT8, MAPT, STX1B, VPS26B

Column: 40478_2024_1803_MOESM2_ESM.xlsx-S10_Enriched_TFs_Seq_Variants-Unnamed_5
Genes (5): AGPAT1, ATXN7L3, BRD2, CTBP1, GBF1

Column: 40478_2024_1803_MOESM2_ESM.xlsx-S11_Variants_with_GWAS_SNP_LD-Unnamed_9
Genes (72): ATF1, ATF3, BCL3, BCLAF1, CCNT2, CREB1, E2F4, EGR1, EP300, ESRRA, ETS1, FOS, FOXD3, FOXJ2, FOXJ3, FOXP1, GABPA, GLIS3, GTF3C2, GUCY2D, HDAC2, HES1, HIC1, IRF1, IRF2, IRF7, KLF12, KLF16, KLF7, MSX1, MSX2, MTF1, MYC, NR3C1, NRF1, PATZ1, PAX4, POLR3A, RAD21, RARA, RARG, REST, RORA, RXRG, SIN3A, SIX5, SP1, SP3, SP4, SRF, STAT3, STAT5A, TAF1, TBP, TBX1, TCF12, TFAP2A, TFAP2B, TFAP2C, THAP1, YY1, YY2, ZBTB33, ZBTB7B, ZFX, ZIC1, ZIC3, ZNF219, ZNF281, ZNF282, ZNF740, ZNF75A

Column: 40478_2024_1803_MOESM2_ESM.xlsx-S11_Variants_with_GWAS_SNP_LD-Unnamed_17
Genes (14): ATXN2L, ATXN7L3, CTBP1, DUSP3, EIF4A1, EIF5A, FUS, FXR2, GABARAP, GBF1, MPP2, NLGN2, POLR2A, STX1B
